Paper: PMC6987372
Source: Rummagene, which extracts columns of genes from supplementary tables. Genes are given as human symbols even where the study used another organism, and not in the table's order.

Column: fonc-09-01558.nxml--Molecular_marker_mutation
Caption: understanding of tumor biology, immune response, but also have introduced new targeted therapeutic strategies. **Table 2**  Molecular biomarkers as therapeutic targets for CTCLCD30CTLA4CD28-CTLA4 fusionCCR4TNFRSF1BNFkBCD158k/KIR3DL2JAK/STAT pathwayPDCD1
Genes (5): CCR4, CTLA4, PDCD1, TNFRSF1B, TNFRSF8
